Paper: PMC3282249
Gene lists read by software from the paper's tables and supplementary files (Rummagene). Names were converted to human gene symbols, whatever the organism studied; row order is not kept.

Column: fgene-03-00022.nxml--Gene
Caption: test and a reference reaction mix including primers. The samples are placed in an ABI7**3**  Reaction efficiencies of the primer sets usedTP73RASSF5RASSF1APCDAB2IPPRKCDBPWT1MORF4L1MMP2MMP9
Genes (9): APC, CAVIN3, DAB2IP, MMP2, MMP9, MORF4L1, RASSF1, RASSF5, WT1

Column: fgene-03-00022.nxml--Primer_set
Caption: test and a reference reaction mix including primers. The samples are placed in an ABI7**3**  Reaction efficiencies of the primer sets usedTP73RASSF5RASSF1APCDAB2IPPRKCDBPWT1MORF4L1MMP2MMP9
Genes (10): APC, CAVIN3, DAB2IP, MMP2, MMP9, MORF4L1, RASSF1, RASSF5, TP73, WT1
